Paper: PMC13710095
Gene lists read by software from the paper's tables and supplementary files (Rummagene). Names were converted to human gene symbols, whatever the organism studied; row order is not kept.

Column: Table11.xlsx-Supplementary_Table11-genes
Genes (6): AADAT, ABCB7, ADD1, BAK1, CS, RIPK3

Column: Table11.xlsx-Supplementary_Table11-Unnamed_4
Genes (5): ACAA1, AIFM3, FH, MLKL, TP63

Column: Table11.xlsx-Supplementary_Table11-Unnamed_5
Genes (5): ACAA2, ANKH, CHMP2B, FAS, FH

Column: Table11.xlsx-Supplementary_Table11-Unnamed_6
Genes (6): ACADL, ACADM, ANXA1, BAX, FASLG, IDH2

Column: Table11.xlsx-Supplementary_Table11-Unnamed_7
Genes (6): ACADM, ACADSB, APP, GZMB, MDH1, TLR3

Column: Table11.xlsx-Supplementary_Table11-Unnamed_8
Genes (6): ACADS, ACADVL, ATF3, CHMP4B, OGDH, TNF

Column: Table11.xlsx-Supplementary_Table11-Unnamed_9
Genes (6): ACADVL, ACAT1, ACO2, AVPR1A, GSDMD, RIPK1

Column: Table11.xlsx-Supplementary_Table11-Unnamed_10
Genes (6): ACAT2, ACO2, BAX, FADD, GSDME, SDHA

Column: Table11.xlsx-Supplementary_Table11-Unnamed_12
Genes (5): ACOT2, AIFM1, BCL10, CHMP3, SUCLA2
